Paper: PMC13756106
Source: Rummagene, which extracts columns of genes from supplementary tables. Genes are given as human symbols even where the study used another organism, and not in the table's order.

Column: mmc2.xlsx-C-Table_S1_List_of_oligos
Genes (10): CLASP1, HPRT1, MADD, MAP2, NIN, NUMA1, PPFIA1, SH3GLB1, STX2, WNK1

Column: mmc3.xlsx-A-Table_S2_Differential_alternative_splicing_events_in_SH-SY5Y_cells_upon_RBM42_knockdown
Genes (385): ABHD1, ABHD10, ABI2, ACAD8, ACBD5, ADARB1, ADAT1, ADCYAP1R1, ADD1, ADD3, ADGRL2, ADGRL3, AFAP1, AGRN, AKAP13, ALG8, ANK2, ANKRD10, ANKRD13C, ANO6, AP2M1, APBA2, APBB3, APC, APLP1, APP, ARB2A, ARMC8, ARVCF, ASPH, ATG13, ATG4A, ATG7, ATG9A, ATL2, ATP11A, ATP5F1C, ATP6V0A1, BAZ2B, BCAT2, BCL2L12, BICRAL, BIN1, BRF1, BRSK2, CACNA2D1, CACNA2D2, CACNB4, CADM1, CAMTA1, CAMTA2, CARM1, CASK, CCDC163, CCDC18, CCDC40, CCM2, CCNL2, CCSER2, CD47, CDCA7, CELF1, CENPA, CENPE, CEP41, CEP44, CEP78, CERS6, CHORDC1, CHPT1, CHRM3, CHRNB1, CKAP5, CLASP1, CLASP2, CLCN2, COA1, COASY, COBLL1, CPLANE1, CREBZF, CSNK1G3, CSTF2, CTBP2, CTNND1, CUTC, CYRIB, DCAF6, DCLRE1C, DCTN1, DCTN4, DDHD1, DDR1, DEMA1, DENND10, DEPDC1, DERA, DGKH, DHX30, DNAAF4, DNAH14, DNAL1, DNM1, DNM1L, DNMT3A, DOCK11, DOCK4, DOCK7, DTNB, DUS2, DYNC1I2, EDEM3, EEF1D, EEF2KMT, EIF4G1, ELAVL2, ELAVL4, ELN, EML4, EML5, EP400, EPB41L1, EPRS1, ERBIN, ERC1, ERGIC3, ESCO1, ESYT2, EYA4, FAAP20, FADS2, FAM193B, FAM228B, FASTKD1, FBXO41, FERMT2, FERRY3, FMNL2, FOXM1, FRMD8, GAREM2, GIT1, GIT2, GLB1, GOPC, GPC2, GPSM2, GSTM4, GTF2H2, GUF1, HCFC1R1, HDX, HERC4, HPSE2, HR, HSD11B1L, IFT88, IGSF1, IGSF3, IL17RC, INTS12, KANSL2, KCNAB2, KCNG1, KIDINS220, KIF13A, KIF16B, KIF1B, KIF21A, KIF23, KMT2C, KTN1, L1CAM, LETMD1, LIMCH1, LMBR1, LMNTD1, LPIN1, LPXN, LRCH3, LRP8, LRRC51, LYSMD4, MADD, MAP2, MAP3K8, MARCHF8, MARK3, MBD1, MEAF6, MED24, MEF2D, MFSD6, MGRN1, MICAL3, MITD1, MPRIP, MRPL43, MRPS18C, MTMR12, MTO1, MYCBP2, MYL12A, MYLK, MYO18A, MYT1L, NAV1, NAV2, NBPF11, NCKAP1, NCOR2, NDE1, NEO1, NF1, NIN, NKTR, NME4, NPIPA1, NPIPB5, NR1H3, NRCAM, NRG3, NRXN2, NUMA1, OBSL1, OSBPL8, PABIR2, PAH, PALM, PARP6, PDCD6, PEAK1, PGAP2, PHLDB1, PICALM, PIGT, PIP5K1A, PLAGL1, PLCB4, PLEC, PLEKHA4, PLXNB2, PMM2, PPFIA1, PPFIA3, PPFIBP1, PPIE, PPP1R12B, PPP3CC, PROCA1, PRPF40A, PRRC2C, PTK2, PTK2B, PTP4A2, PTPN4, PTPRF, PTPRS, PTPRU, PVR, QRICH1, R3HCC1L, RAB40B, RAI14, RAPGEF2, REEP6, REST, RHBDD1, RHNO1, RMDN2, RNF145, RNH1, ROBO3, RPS3, RPS6KL1, RTRAF, RUBCN, RWDD1, SBF1, SCAMP5, SCN2A, SCN5A, SCRIB, SEC16A, SEMA3F, SEMA4F, SENP1, SENP3, SGCE, SGSM3, SH2B1, SH3GLB1, SH3GLB2, SH3PXD2A, SH3PXD2B, SIVA1, SLAIN2, SLC18A1, SLC25A14, SLC25A22, SLC25A25, SLC25A29, SLC30A6, SLC35B3, SLC38A10, SLC71A2, SMN1, SMPD4, SMUG1, SNAP23, SNAP25, SNRPG, SOCS7, SOS1, SPATA18, SPATA7, SPRYD7, SRRM1, SRRM3, SRSF7, SSBP3, STAMBP, STARD3NL, STARD9, STIM1, STOML1, STRADA, STX2, SYNJ1, SYNRG, SYT14, TARBP1, TASOR2, TBC1D5, TCF7, TCF7L2, TENM4, TFDP1, TIMM23B, TMEM134, TMEM259, TMEM53, TMEM63B, TMPO, TMUB2, TNRC18, TNRC6A, TPD52L2, TRAPPC9, TRIM26, TRIQK, TRIT1, TSC2, TSPOAP1, TTC8, TVP23C, UAP1, UCHL5, USP53, USP8, VKORC1, VPS13C, WDR35, WIZ, WNK1, XPO1, XRRA1, ZBTB21, ZBTB38, ZCWPW1, ZDHHC4, ZKSCAN7, ZNF133, ZNF138, ZNF207, ZNF211, ZNF266, ZNF518B, ZNF584, ZNF691, ZNF708, ZNF749, ZNF83, ZNF892, ZNF90

Column: mmc3.xlsx-A-Unnamed_1
Genes (385): ABHD1, ABHD10, ABI2, ACAD8, ACBD5, ADARB1, ADAT1, ADCYAP1R1, ADD1, ADD3, ADGRL2, ADGRL3, AFAP1, AGRN, AKAP13, ALG8, ANK2, ANKRD10, ANKRD13C, ANO6, AP2M1, APBA2, APBB3, APC, APLP1, APP, ARB2A, ARMC8, ARVCF, ASPH, ATG13, ATG4A, ATG7, ATG9A, ATL2, ATP11A, ATP5F1C, ATP6V0A1, BAZ2B, BCAT2, BCL2L12, BICRAL, BIN1, BRF1, BRSK2, CACNA2D1, CACNA2D2, CACNB4, CADM1, CAMTA1, CAMTA2, CARM1, CASK, CCDC163, CCDC18, CCDC40, CCM2, CCNL2, CCSER2, CD47, CDCA7, CELF1, CENPA, CENPE, CEP41, CEP44, CEP78, CERS6, CHORDC1, CHPT1, CHRM3, CHRNB1, CKAP5, CLASP1, CLASP2, CLCN2, COA1, COASY, COBLL1, CPLANE1, CREBZF, CSNK1G3, CSTF2, CTBP2, CTNND1, CUTC, CYRIB, DCAF6, DCLRE1C, DCTN1, DCTN4, DDHD1, DDR1, DEMA1, DENND10, DEPDC1, DERA, DGKH, DHX30, DNAAF4, DNAH14, DNAL1, DNM1, DNM1L, DNMT3A, DOCK11, DOCK4, DOCK7, DTNB, DUS2, DYNC1I2, EDEM3, EEF1D, EEF2KMT, EIF4G1, ELAVL2, ELAVL4, ELN, EML4, EML5, EP400, EPB41L1, EPRS1, ERBIN, ERC1, ERGIC3, ESCO1, ESYT2, EYA4, FAAP20, FADS2, FAM193B, FAM228B, FASTKD1, FBXO41, FERMT2, FERRY3, FMNL2, FOXM1, FRMD8, GAREM2, GIT1, GIT2, GLB1, GOPC, GPC2, GPSM2, GSTM4, GTF2H2, GUF1, HCFC1R1, HDX, HERC4, HPSE2, HR, HSD11B1L, IFT88, IGSF1, IGSF3, IL17RC, INTS12, KANSL2, KCNAB2, KCNG1, KIDINS220, KIF13A, KIF16B, KIF1B, KIF21A, KIF23, KMT2C, KTN1, L1CAM, LETMD1, LIMCH1, LMBR1, LMNTD1, LPIN1, LPXN, LRCH3, LRP8, LRTOMT, LYSMD4, MADD, MAP2, MAP3K8, MARCHF8, MARK3, MBD1, MEAF6, MED24, MEF2D, MFSD6, MGRN1, MICAL3, MITD1, MPRIP, MRPL43, MRPS18C, MTMR12, MTO1, MYCBP2, MYL12A, MYLK, MYO18A, MYT1L, NAV1, NAV2, NBPF11, NCKAP1, NCOR2, NDE1, NEO1, NF1, NIN, NKTR, NME4, NPIPA1, NPIPB5, NR1H3, NRCAM, NRG3, NRXN2, NUMA1, OBSL1, OSBPL8, PABIR2, PAH, PALM, PARP6, PDCD6, PEAK1, PGAP2, PHLDB1, PICALM, PIGT, PIP5K1A, PLAGL1, PLCB4, PLEC, PLEKHA4, PLXNB2, PMM2, PPFIA1, PPFIA3, PPFIBP1, PPIE, PPP1R12B, PPP3CC, PROCA1, PRPF40A, PRRC2C, PTK2, PTK2B, PTP4A2, PTPN4, PTPRF, PTPRS, PTPRU, PVR, QRICH1, R3HCC1L, RAB40B, RAI14, RAPGEF2, REEP6, REST, RHBDD1, RHNO1, RMDN2, RNF145, RNH1, ROBO3, RPS3, RPS6KL1, RTRAF, RUBCN, RWDD1, SBF1, SCAMP5, SCN2A, SCN5A, SCRIB, SDS, SEC16A, SEMA3F, SEMA4F, SENP1, SENP3, SGCE, SGSM3, SH2B1, SH3GLB1, SH3GLB2, SH3PXD2A, SH3PXD2B, SIVA1, SLAIN2, SLC18A1, SLC25A14, SLC25A22, SLC25A25, SLC25A29, SLC30A6, SLC35B3, SLC38A10, SLC71A2, SMN1, SMPD4, SMUG1, SNAP23, SNAP25, SNRPG, SOCS7, SOS1, SPATA18, SPATA7, SPRYD7, SRRM1, SRRM3, SRSF7, SSBP3, STAMBP, STARD3NL, STARD9, STIM1, STOML1, STRADA, STX2, SYNJ1, SYNRG, SYT14, TARBP1, TASOR2, TBC1D5, TCF7, TCF7L2, TENM4, TFDP1, TIMM23B, TMEM134, TMEM259, TMEM53, TMEM63B, TMPO, TMUB2, TNRC18, TNRC6A, TPD52L2, TRAPPC9, TRIM26, TRIQK, TRIT1, TSC2, TSPOAP1, TTC8, TVP23C, UAP1, UCHL5, USP53, USP8, VKORC1, VPS13C, WDR35, WIZ, WNK1, XPO1, XRRA1, ZBTB21, ZBTB38, ZCWPW1, ZDHHC4, ZKSCAN7, ZNF133, ZNF138, ZNF207, ZNF211, ZNF266, ZNF518B, ZNF584, ZNF691, ZNF708, ZNF749, ZNF83, ZNF90

Column: mmc3.xlsx-B-Table_S2_Differential_alternative_splicing_events_in_SH-SY5Y_cells_upon_RBM42_knockdown; mmc3.xlsx-B-Unnamed_1
Genes (24): ATP8B3, BTN2A2, BUD23, CCDC57, CENATAC, CHD4, CSAG3, DCAF11, DVL1, ESYT3, IL7, ITGA7, LYSMD4, MAP4K4, MICAL2, NEBL, NUDT4, PARP14, PLAGL1, POMT1, PRKCSH, SLC39A11, TRPV4, TTC21A

Column: mmc3.xlsx-C-Table_S2_Differential_alternative_splicing_events_in_SH-SY5Y_cells_upon_RBM42_knockdown; mmc3.xlsx-C-Unnamed_1
Genes (46): ANKRD36, ANKS3, APBB2, ARFGAP1, ATP11A, CAP1, CAPRIN2, CASK, CFAP119, DENND4A, DGKZ, EGFL8, GARIN5A, GATA4, KIF1B, MED24, MLST8, MVP, NECAB3, NME7, PALS1, PATZ1, PFDN5, PFN2, PHF21A, PLAGL1, PPFIA4, PPOX, PTPRH, RIMS1, SCN5A, SEC31B, SEMA4C, SLC4A3, SORBS2, SPG7, SRA1, STX1A, SUPT20H, SYNE3, TATDN3, TLE2, TRIM39, UROS, ZNF19, ZNF540

Column: mmc3.xlsx-D-Table_S2_Differential_alternative_splicing_events_in_SH-SY5Y_cells_upon_RBM42_knockdown; mmc3.xlsx-D-Unnamed_1
Genes (32): ACTN4, ADAM15, AFG1L, AGAP4, ATRNL1, DCLRE1C, DCTN1, DHRS4L2, FRMD8, HAUS2, HSD11B1L, IKBKB, IL32, LARGE1, LETMD1, MACROH2A1, MAP4K4, MAPK8, MEAF6, MPC1, MSTO1, NRXN2, PDE8A, PHF21A, PPFIA1, PPOX, SCN2A, SGCE, SH3GLB1, SPOP, ZCWPW2, ZNF607

Column: mmc3.xlsx-E-Table_S2_Differential_alternative_splicing_events_in_SH-SY5Y_cells_upon_RBM42_knockdown; mmc3.xlsx-E-Unnamed_1
Genes (35): ALDH3B1, ARID5A, ATXN7L2, BAIAP3, BICD2, CAPRIN2, CCDC136, CCDC88A, CFAP119, DGKZ, FANK1, FCGRT, IFT88, IL12A, KIAA1217, L3MBTL1, LAT, MYT1L, NECAB3, NKTR, OCEL1, PLAGL1, POMZP3, RBM25, RBM39, RBM5, RPS6KL1, SGCE, SPAG4, SPG7, SRSF7, SYTL1, THOC6, TLE2, TMEM175

Column: mmc3.xlsx-F-Table_S2_Differential_alternative_splicing_events_in_SH-SY5Y_cells_upon_RBM42_knockdown; mmc3.xlsx-F-Unnamed_1
Genes (6): CLASP1, MADD, PPFIA1, SH3GLB1, STX2, WNK1

Column: mmc4.xlsx-A-Unnamed_6
Genes (2090): AAK1, AARS1, ABCA12, ABCA2, ABCB8, ABCB9, ABCC5, ABCD1, ABCF2, ABHD2, ABL2, ABLIM1, ABLIM3, ABTB2, ABTB3, ACACA, ACACB, ACAD10, ACAD9, ACADS, ACLY, ACOX3, ACTN1, ACTN4, ACVR1, ACVR1B, ACVR2B, ADAM11, ADAM12, ADAM17, ADAM19, ADAMTS10, ADAMTS13, ADAMTS14, ADAMTS2, ADAMTS7, ADAMTS9, ADAMTSL2, ADAMTSL4, ADAR, ADAT2, ADCY1, ADCY5, ADCY7, ADCY9, ADCYAP1R1, ADD1, ADD2, ADGRA2, ADGRB1, ADGRE5, ADGRL2, ADM, ADNP, AEBP1, AFAP1, AFDN, AFF1, AFF3, AGA, AGAP1, AGAP2, AGO1, AGO2, AGPAT4, AHCYL2, AHDC1, AHRR, AK2, AK4, AKAP11, AKAP13, AKAP6, AKAP8, AKIRIN1, AKNA, AKT1S1, AKT2, ALAS1, ALCAM, ALDH16A1, ALDH3B1, ALDH4A1, ALK, ALMS1, ALOX12B, ALPL, AMBRA1, AMOT, AMOTL1, ANAPC1, ANGPTL2, ANGPTL8, ANK1, ANK2, ANKIB1, ANKLE1, ANKLE2, ANKRD11, ANKRD13A, ANKRD17, ANKRD27, ANKRD42, ANKRD52, ANKS1A, ANKS6, ANO6, ANP32E, ANPEP, ANTXR1, ANXA6, AP2A2, AP2B1, AP3B2, AP3D1, AP4E1, APBA1, APBA2, APBB2, APC2, APOO, APP, ARAP1, ARAP3, ARC, AREL1, ARFGEF2, ARHGAP1, ARHGAP10, ARHGAP12, ARHGAP17, ARHGAP19, ARHGAP23, ARHGAP27, ARHGAP31, ARHGAP32, ARHGAP33, ARHGAP35, ARHGAP39, ARHGAP4, ARHGAP8, ARHGEF10L, ARHGEF11, ARHGEF12, ARHGEF17, ARHGEF18, ARHGEF2, ARHGEF7, ARHGEF9, ARID1A, ARID1B, ARIH1, ARK2C, ARMC8, ARMC9, ARNT, ARRB1, ARSB, ARSD, ARSG, ASAH2, ASAH2B, ASAP1, ASAP2, ASAP3, ASH1L, ASIC1, ASTN1, ASTN2, ASXL1, ATAD1, ATAD3A, ATF2, ATF6B, ATF7, ATF7IP, ATG10, ATG16L1, ATG2A, ATP11A, ATP1B1, ATP2B3, ATP2B4, ATP6V0A1, ATP6V1A, ATP7B, ATP8B2, ATP9A, ATRAID, ATRN, ATRNL1, ATXN1, ATXN7, AUTS2, AVL9, AXIN2, B3GAT1, B4GALNT3, BACH2, BAHCC1, BAHD1, BAZ2A, BBS1, BCL7A, BCL9, BCOR, BCORL1, BCR, BDH1, BEND3, BEND7, BGN, BHLHE40, BICC1, BICD1, BICD2, BICRA, BIRC6, BLTP1, BLTP2, BLTP3A, BMP1, BMPR2, BOC, BPTF, BRD1, BRD10, BRD2, BRD4, BRF1, BRPF1, BRPF3, BSDC1, BSN, BTBD7, BTBD9, BTF3L4, BTRC, C1RL, C1orf21, C1orf226, C2CD2, C2CD3, C3orf18, CABIN1, CACHD1, CACNA1B, CACNA1C, CACNA1G, CACNA2D1, CACNA2D2, CACNB1, CACNG4, CAD, CADM2, CADPS, CAMSAP1, CAMSAP2, CAMSAP3, CAMTA2, CAND2, CAPN15, CAPN2, CAPN7, CARD10, CARM1, CASK, CASKIN1, CASZ1, CBFA2T2, CBL, CC2D1A, CC2D1B, CCDC127, CCDC33, CCDC88C, CCDC9, CCNB1, CCND1, CCNF, CCNJL, CCNK, CD207, CD24, CD2AP, CDC25C, CDC42BPB, CDC42BPG, CDC42EP1, CDCA3, CDH23, CDHR1, CDK12, CDK18, CDK6, CDK8, CDKL3, CDON, CELF4, CELF5, CENPO, CEP104, CEP170B, CEP68, CEP72, CERS4, CHD3, CHD4, CHD5, CHD7, CHD8, CHERP, CHMP7, CHRFAM7A, CHRM1, CHRM3, CHRNA3, CHRNA5, CHRNA7, CHRNB1, CHRNB2, CHST8, CHTF18, CIC, CILP2, CIT, CIZ1, CLASP1, CLCN6, CLEC16A, CLEC4F, CLIP2, CLIP3, CLK2, CLPB, CLSTN1, CLSTN2, CLSTN3, CLTC, CLTCL1, CLU, CLUH, CMIP, CMTR1, CNDP2, CNKSR3, CNNM1, CNNM2, CNNM4, CNOT1, CNOT12, CNOT6, CNTN2, CNTNAP1, CNTNAP2, CNTNAP5, COG1, COG5, COG7, COG8, COL1A1, COL26A1, COL4A2, COL5A1, COL6A1, COLGALT2, COPA, COPG2, CORO1C, CORO2A, COX4I2, CPD, CPNE2, CPNE9, CPT1A, CRAMP1, CRB1, CREB3L2, CREB5, CREBBP, CRTAC1, CRTC1, CRY2, CRYBG2, CSNK1G1, CSPG4, CTC1, CTDP1, CTNNA1, CTNND1, CTPS1, CTSC, CTSK, CTTNBP2NL, CUL7, CUL9, CUX1, CUX2, CXorf38, CXorf58, CYB561D2, CYFIP1, CYFIP2, CYP2R1, CYTH1, CYTH3, DAAM1, DAB2IP, DAGLA, DAPK1, DAPK3, DBF4B, DBH, DBNL, DCAF1, DCAF15, DCAF5, DCAF6, DCAKD, DCBLD2, DCLK2, DDA1, DDC, DDR2, DDX51, DDX54, DENND1A, DENND2A, DENND2B, DENND3, DENND4B, DENND5A, DENND5B, DEPDC5, DGAT2, DGKD, DGKI, DGKK, DGLUCY, DHTKD1, DHX30, DHX33, DHX37, DHX40, DHX8, DIAPH1, DICER1, DIP2A, DIP2B, DIP2C, DIS3L2, DISP3, DLG4, DLG5, DLGAP3, DLGAP4, DLL1, DNAJC10, DNAJC16, DNAJC6, DNER, DNM2, DNMT1, DNMT3A, DOC2B, DOCK1, DOCK10, DOCK5, DOCK7, DOCK9, DOK6, DONSON, DOP1B, DOT1L, DPP6, DPP9, DPY19L1, DPY19L3, DPYD, DRD2, DROSHA, DSE, DSTYK, DTL, DTNA, DTX2, DUSP22, DUSP4, DVL3, DYNC1H1, DYRK1A, DYRK1B, EAF1, EARS2, EBF4, ECE1, ECI2, ECPAS, EDC3, EDEM1, EDEM3, EEF2K, EEFSEC, EFNB2, EFTUD2, EGFR, EGR1, EHMT1, EIF1AD, EIF2AK4, EIF3C, EIF4ENIF1, EIF4G2, ELAC2, ELAPOR1, ELAPOR2, ELK3, ELK4, ELL, ELMO1, ELMO2, ELN, EMC1, EMSY, ENAH, ENG, ENTPD4, ENTPD6, ENTR1, EP300, EP400, EPAS1, EPB41L1, EPG5, EPHA8, EPHB3, EPHX1, EPN2, EPPK1, EPS15, ERBB2, ERCC2, ERLIN2, ERN1, ESPL1, ESRRG, ETS1, ETS2, ETV3, ETV5, EVC, EVI5L, EXOC4, EXOC6B, EXOC7, EXOSC10, EXT2, EYA1, EZH1, FAM110B, FAM117A, FAM120A, FAM120C, FAM135A, FAM168A, FAM168B, FAM193B, FAM219A, FAM222A, FAM222B, FAM86B2, FANCD2, FARP1, FARP2, FARSA, FAT1, FAT4, FBF1, FBLN2, FBN1, FBRS, FBRSL1, FBXL18, FBXO10, FBXO21, FBXO31, FBXO32, FBXO9, FBXW11, FBXW8, FCGBP, FCHO1, FECH, FGFR1, FGFR3, FHOD3, FLNA, FLNB, FLNC, FLRT1, FLT3LG, FMN1, FMN2, FMNL2, FMNL3, FN1, FNBP1, FNDC3A, FNDC3B, FNIP2, FOCAD, FOXJ2, FOXJ3, FOXK1, FOXN3, FOXN4, FOXO1, FOXO3, FOXP1, FRAS1, FREM1, FRMD3, FRMD4A, FRMD6, FRY, FRYL, FUCA1, FXR2, FYCO1, FZD5, GAB1, GAB2, GAK, GAL3ST2, GAL3ST4, GALNS, GALNT10, GALNT16, GALNT18, GALNT2, GAREM1, GARRE1, GATA2, GBA2, GBF1, GCN1, GEMIN5, GGA2, GGA3, GGT7, GID4, GIT2, GLB1L2, GLCCI1, GLE1, GLG1, GLI2, GLYCTK, GMIP, GNA12, GNAI1, GNAO1, GNE, GNPTAB, GOLGA3, GON4L, GORASP2, GPAM, GPC3, GPC6, GPLD1, GPN1, GPR107, GPR132, GPR19, GPR37, GPRIN3, GRAMD1B, GREB1, GRIA2, GRID1, GRID2IP, GRIK3, GRIK4, GRIK5, GRIN1, GRIN2D, GRIP2, GRK3, GRM8, GSC, GSE1, GSK3B, GSTM4, GTF2IRD1, GTF2IRD2, GTF2IRD2B, GTF3C1, GTPBP1, GTPBP2, GUCA1B, GYS1, HACE1, HARS2, HCFC1, HCN3, HDAC1, HDAC4, HDAC5, HDAC6, HDAC7, HEATR5A, HEATR5B, HEATR6, HECTD1, HECTD3, HECTD4, HECW2, HERC1, HERC2, HERPUD2, HGS, HHAT, HHIPL1, HIF1AN, HIP1, HIP1R, HIPK1, HIPK2, HIRA, HIVEP1, HIVEP2, HIVEP3, HK1, HK2, HLF, HMCN2, HMGXB3, HNRNPUL1, HNRNPUL2, HOMER2, HPS4, HRK, HS3ST5, HSPA12A, HSPA1A, HSPA1B, HSPG2, HTT, HUNK, HUWE1, HYCC2, IARS1, IFITM10, IFT122, IFT140, IGDCC4, IGF1R, IGF2R, IGHMBP2, IGSF1, IGSF9, IGSF9B, IKZF2, IKZF4, IL17RE, IL27RA, ILF3, IMMT, INHA, INKA2, INO80, INPP4A, INPP5E, INPP5F, INPP5K, INSM2, INSR, INSRR, INTS3, INTS9, INVS, IPO13, IPO9, IPPK, IQCE, IQGAP3, IQSEC1, IQSEC2, IQSEC3, IRAG1, IRF2BP2, IRGQ, IRS1, IRS2, ISG20L2, ISLR, ITCH, ITGA9, ITGB3, ITGB4, ITPR1, ITPR3, ITSN1, IVD, IVNS1ABP, IWS1, JADE2, JAG1, JAG2, JARID2, JMY, KALRN, KANSL3, KARS1, KAT2A, KAT7, KATNIP, KBTBD4, KBTBD6, KCNAB2, KCNC1, KCNC3, KCNC4, KCNH1, KCNH4, KCNH6, KCNJ12, KCNJ18, KCNK5, KCNK9, KCNT1, KDM2A, KDM2B, KDM3B, KDM4A, KDM4B, KDM5A, KDM5B, KDM5C, KDM6A, KIAA0319, KIAA0319L, KIAA0408, KIAA0513, KIAA1549, KIAA1549L, KIAA1671, KIAA1755, KIAA1958, KIF17, KIF18B, KIF1A, KIF1B, KIF1C, KIF21B, KIF22, KIF26B, KIF2C, KIF3A, KIF5C, KIF7, KLC4, KLF12, KLF6, KLHDC4, KLHL14, KLHL17, KLHL18, KLHL21, KLHL26, KLHL28, KLHL29, KLHL36, KLHL42, KMT2A, KMT2B, KMT2C, KMT2D, KNDC1, KPNA2, KPNA4, KPNB1, KRABD3, KSR1, KSR2, L3MBTL1, L3MBTL2, LAMA1, LAMB1, LAMC1, LAMP2, LARP1, LARS1, LASP1, LCLAT1, LCMT1, LDLR, LENG8, LFNG, LHPP, LIG3, LIMK2, LIMS2, LIPE, LMNA, LMNB2, LMTK2, LMTK3, LNPEP, LONP1, LONRF1, LOXL2, LPIN1, LRBA, LRIG2, LRP1, LRP10, LRP4, LRP5, LRP6, LRP8, LRPPRC, LRRC32, LRRC37A, LRRC37A2, LRRC37B, LRRK1, LSM14A, LSS, LTBP1, LTBP2, LTBP4, LTN1, LYN, LZTS1, MAB21L1, MACF1, MADD, MAGED1, MAGI2, MAML1, MAML3, MAN1C1, MAN2A2, MAN2B2, MAP1A, MAP1B, MAP2K5, MAP3K1, MAP3K14, MAP3K21, MAP3K3, MAP3K5, MAP3K6, MAP3K9, MAP4, MAP4K4, MAPK14, MAPK8IP3, MAPKBP1, MAPT, MARCHF5, MARF1, MARK4, MAST1, MAST2, MAST3, MAST4, MAVS, MAX, MBOAT2, MBTPS1, MCF2L, MCM2, MCM3, MCU, MDGA1, MDN1, MED12, MED12L, MED13, MED13L, MED14, MED25, MED28, MEF2D, MEGF6, MEGF8, MELTF, MEPCE, MFSD6, MGA, MGAT5, MGAT5B, MICAL3, MICALL1, MICU1, MIDEAS, MIGA2, MINK1, MKLN1, MLXIP, MLXIPL, MMAB, MMEL1, MMP16, MMP17, MMP2, MMS22L, MOB3C, MOCS1, MOGS, MON1B, MORC2, MOV10, MPPE1, MPRIP, MROH1, MRPS18A, MRRF, MRTFA, MRTFB, MSL2, MSN, MSRA, MSTO1, MTA3, MTARC2, MTCL1, MTCL2, MTCL3, MTHFD1, MTMR3, MTMR4, MTOR, MTSS2, MTURN, MTUS1, MVB12B, MVP, MYC, MYCBP2, MYH9, MYO15B, MYO18A, MYO19, MYO1D, MYO5A, MYO7A, MYO9B, MYRF, MYSM1, MYT1, NAA60, NACC1, NACC2, NADSYN1, NAT10, NAV1, NAV2, NBAS, NBEA, NBEAL2, NBPF14, NBPF19, NBPF20, NBPF26, NCAM1, NCAN, NCAPD3, NCAPH, NCKAP1, NCKAP5L, NCKIPSD, NCLN, NCOA1, NCOA2, NCOA3, NCOA6, NCOR2, NDRG2, NDST1, NDST2, NECTIN2, NECTIN3, NECTIN4, NEDD4L, NEK6, NEK9, NELL1, NEO1, NEU3, NEURL1B, NF1, NF2, NFASC, NFAT5, NFATC4, NFIA, NFIB, NFIC, NFIX, NFKB1, NFRKB, NFS1, NFYA, NHS, NHSL2, NID1, NID2, NIPAL3, NIPBL, NISCH, NKD1, NLGN2, NLGN4X, NLRX1, NMNAT2, NNT, NOAZFP, NOC2L, NOD1, NOL4L, NOL6, NOMO2, NOS1, NOS1AP, NOS2, NOTCH1, NOTCH2, NOVA2, NPC1, NPEPPS, NPHP4, NPIPA1, NPIPA2, NPIPA3, NPIPA7, NPIPA8, NPLOC4, NPRL3, NPTXR, NR2C2, NR6A1, NRCAM, NRF1, NRP2, NRXN1, NRXN2, NSD1, NSD2, NT5DC3, NTNG2, NTRK1, NUBP1, NUDT10, NUDT3, NUFIP2, NUMA1, NUMBL, NUP133, NUP153, NUP160, NUP188, NUP205, NUP210, NUP214, NUP88, NUP93, NUP98, NUS1, NXF1, NXPH4, NYAP2, NYNRIN, OAS3, OBSCN, OBSL1, OCLN, OGDH, OGFR, OLFML2A, OSBP, OSBP2, OSBPL7, OTUB1, OTUD5, OTULIN, P2RX7, PACS1, PACS2, PACSIN1, PADI2, PAGR1, PAK2, PAK6, PALD1, PALLD, PALM2AKAP2, PAN2, PAN3, PANK3, PARD3, PARD3B, PARN, PARP1, PARP6, PAX5, PCDH1, PCDHA12, PCDHGA7, PCDHGB4, PCLO, PCNA, PDCD11, PDE2A, PDE3A, PDE4DIP, PDE7A, PDGFRA, PDGFRB, PDPK1, PDXK, PDZD2, PDZD7, PDZD8, PDZRN3, PEAK1, PEG10, PELP1, PEPD, PER1, PES1, PEX6, PFAS, PFKFB3, PFKM, PGAP2, PGBD5, PGM2, PHACTR4, PHF12, PHF19, PHF2, PHF21A, PHF21B, PHF8, PHIP, PHKA1, PHKA2, PHLDB1, PHLPP1, PHLPP2, PHRF1, PI4KA, PI4KB, PIAS1, PIAS4, PIEZO1, PIF1, PIK3C2B, PIK3CD, PIK3R4, PIP4K2A, PIP4K2B, PIP5K1C, PISD, PITPNC1, PIWIL1, PKD1, PKD2, PKN3, PKP2, PKP4, PLA2G6, PLAU, PLCB3, PLCD4, PLCG1, PLCL1, PLCXD1, PLEC, PLEKHA2, PLEKHA3, PLEKHA6, PLEKHA8, PLEKHB1, PLEKHG2, PLEKHG3, PLEKHG4B, PLEKHG5, PLEKHH1, PLEKHM1, PLEKHM3, PLEKHO2, PLIN5, PLK1, PLPP3, PLPPR4, PLXDC1, PLXNA2, PLXNA4, PLXNB1, PLXNB2, PLXNC1, PLXND1, PML, PNKD, PNMA8B, POGZ, POLE, POLG, POLL, POLR1A, POLR1B, POLR3A, POLR3D, POLR3E, POM121, POM121C, POMT2, POR, POU2F1, POU2F2, POU6F1, PPARD, PPARGC1B, PPFIA3, PPFIBP1, PPIP5K1, PPM1M, PPP1R13B, PPP1R18, PPP1R3F, PPP4R3B, PPP5C, PPRC1, PRAG1, PRAME, PRCC, PRDM10, PRDM4, PREP, PREX1, PRIMA1, PRKACA, PRKCA, PRKCD, PRKCE, PRKCG, PRKD2, PRKDC, PRKG1, PRLHR, PRMT5, PROX1, PRPF19, PRPF8, PRPH, PRR11, PRR12, PRR14L, PRR35, PRRC2A, PRRC2B, PRRC2C, PRRT2, PRTG, PSD3, PSME4, PTAR1, PTBP1, PTCH1, PTCH2, PTGES, PTGIS, PTH1R, PTK2, PTK2B, PTP4A2, PTPN13, PTPN21, PTPRD, PTPRG, PTPRJ, PTPRN2, PTPRO, PUDP, PUM1, PUM2, PUS7L, PVALEF, PVR, PXDN, PXMP4, PXN, PYGB, QKI, QRICH1, QSER1, QSOX1, QSOX2, R3HDM1, R3HDM2, RAB11FIP1, RAB11FIP3, RAB43, RAB8A, RABGAP1, RACGAP1, RAD54L2, RADIL, RAE1, RAI1, RALGAPA1, RALGAPA2, RALGPS1, RANBP10, RAP1GAP, RAP1GAP2, RAPGEF1, RAPGEF2, RAPGEF5, RAPGEFL1, RAPH1, RARA, RARG, RASA1, RASA3, RASA4, RASA4B, RASAL2, RBFOX2, RBM10, RBM20, RBM22, RBM27, RBMS2, RBMS3, RBPMS2, RC3H1, RDX, REPS1, RERE, REXO1, RFX1, RFX3, RFX7, RGL1, RGL3, RGMA, RGS12, RGS9, RHBDF2, RHOF, RHOG, RHPN2, RIC1, RIMBP2, RIMS4, RMC1, RNF10, RNF121, RNF123, RNF152, RNF157, RNF168, RNF213, RNF216, RNF38, RNF44, ROBO1, ROBO2, ROR1, ROR2, RORA, RPA1, RPH3A, RPN2, RPP40, RPRD1B, RPRD2, RPS6KA2, RPS6KA4, RPTOR, RREB1, RRM1, RRP12, RTEL1, RTF1, RTN4RL2, RUBCN, RUFY3, RUNDC3B, RUNX1T1, RXRB, SACK1D, SACK1G, SAMD14, SAMD4A, SAMD4B, SAMD8, SAP130, SARDH, SATB1, SBF2, SBNO1, SBNO2, SCAF4, SCD, SCMH1, SCN3B, SCN5A, SCN8A, SCNN1D, SCUBE1, SDC2, SDHA, SDK1, SEC14L1, SEC16A, SEC24C, SEL1L3, SELENOO, SEMA3F, SEMA4D, SEMA4G, SEMA5A, SEMA5B, SEMA6A, SEMA6B, SEMA6C, SEMA6D, SEMA7A, SEPTIN11, SEPTIN3, SEPTIN9, SERBP1, SERINC1, SERPING1, SERTAD2, SESN2, SESN3, SETBP1, SETD1A, SETD1B, SETD5, SETDB1, SEZ6, SEZ6L, SF3B3, SF3B4, SGPL1, SGSM1, SGSM2, SH2B1, SH2B3, SH3BP2, SH3GLB1, SH3PXD2A, SH3PXD2B, SH3RF1, SHANK1, SHANK2, SHANK3, SHC3, SHISA7, SHPK, SHROOM2, SHROOM3, SIK1, SIK3, SIN3A, SIN3B, SIPA1L1, SIPA1L2, SIPA1L3, SKOR1, SKP2, SLAIN2, SLC12A4, SLC12A7, SLC16A9, SLC19A1, SLC1A1, SLC1A5, SLC23A2, SLC25A23, SLC25A44, SLC27A1, SLC27A2, SLC27A4, SLC2A6, SLC35B4, SLC38A10, SLC38A12, SLC38A2, SLC38A7, SLC45A1, SLC45A4, SLC4A5, SLC5A5, SLC6A2, SLC6A6, SLC8A2, SLC8B1, SLCO4A1, SLF2, SLIT1, SLIT2, SLIT3, SLITRK5, SLX4, SMAD1, SMAD9, SMAP2, SMARCA2, SMARCA4, SMARCAL1, SMARCC2, SMC1A, SMCR8, SMG1, SMG5, SMG6, SMG7, SMG9, SMIM17, SMOC1, SMPD4, SMURF1, SNAI1, SNAI3, SNAP91, SND1, SNPH, SNRNP200, SNX19, SNX32, SNX33, SOBP, SOCS2, SOCS7, SON, SORBS1, SORBS2, SORCS1, SORD, SORL1, SORT1, SOS1, SOX12, SOX13, SOX9, SP1, SP2, SPAG5, SPAG9, SPAST, SPEG, SPEN, SPG11, SPINT1, SPIRE2, SPOCK2, SPOP, SPOPL, SPPL2B, SPRED2, SPRED3, SPTAN1, SPTB, SPTBN2, SPTBN4, SPTLC2, SRC, SRCAP, SRCIN1, SRF, SRGAP3, SRPK1, SRPRA, SRRM2, SRRM3, SRRM4, SS18, SS18L1, SSC5D, SSH2, SSH3, SSR1, ST3GAL1, ST3GAL2, ST7, ST8SIA1, STAC2, STARD13, STAU1, STK36, STMN2, STMP1, STON2, STOX2, STRN, STX1B, STXBP1, SUFU, SULF2, SUN1, SUN2, SUPT5H, SUPT6H, SUPT7L, SUSD1, SV2A, SYMPK, SYN2, SYNE1, SYNE2, SYNE3, SYNGAP1, SYNPO, SYNPO2, SYT1, SYT11, SYT17, SYT2, SYT5, SYT7, SYTL4, SZT2, TACC2, TAF1, TAF1C, TAF4, TAF4B, TANC1, TANC2, TANGO6, TARS1, TARS2, TASOR2, TASP1, TBC1D13, TBC1D14, TBC1D16, TBC1D22B, TBC1D24, TBC1D9, TBCD, TBCE, TBX4, TCF12, TCF15, TCF20, TCF3, TCF4, TCF7, TCN2, TCP11L1, TCP11L2, TECPR1, TECPR2, TECTA, TENM2, TENM3, TENM4, TENT4A, TEP1, TET3, TEX2, TEX22, TFAP2E, TFCP2, TFDP2, TFR2, TGDS, TGFBRAP1, THBS4, THOC5, THOP1, THSD7A, TIAM1, TIAM2, TICRR, TIMP3, TJP2, TLE1, TLE2, TLE3, TLE4, TLN1, TLN2, TM9SF4, TMC7, TMEFF1, TMEM108, TMEM120B, TMEM131L, TMEM143, TMEM145, TMEM151B, TMEM178B, TMEM179, TMEM184C, TMEM201, TMEM209, TMEM214, TMEM245, TMEM255B, TMEM63C, TMEM8B, TMOD2, TMOD3, TMSB15B, TMTC4, TNC, TNFRSF1A, TNFRSF1B, TNFSF4, TNK2, TNKS, TNKS2, TNPO2, TNR, TNRC18, TNRC6C, TNS1, TNS2, TNS3, TOM1L2, TONSL, TOP2A, TOX, TOX2, TOX4, TP53BP1, TP53INP2, TP73, TPCN1, TPCN2, TPP2, TRAFD1, TRAK1, TRAK2, TRAPPC10, TRAPPC12, TRAPPC9, TRERF1, TRIM2, TRIM25, TRIM29, TRIM46, TRIM62, TRIM9, TRIO, TRIOBP, TROAP, TRPC4AP, TRPM4, TRRAP, TSC2, TSHZ2, TSPAN15, TSPAN7, TSPOAP1, TTBK1, TTBK2, TTC28, TTC38, TTC7A, TTLL1, TTLL11, TTLL4, TTPAL, TUB, TUBA1C, TUBGCP3, TUBGCP4, TUBGCP6, TULP4, TUT1, TXNRD1, U2AF2, UBA1, UBAP2, UBAP2L, UBC, UBE2D2, UBE2G1, UBE2H, UBE2Q1, UBE2R2, UBE2Z, UBE3B, UBE4A, UBE4B, UBN1, UBN2, UBOX5, UBR1, UBR3, UBR4, UBR5, UBXN7, UGT8, UHMK1, UHRF1, ULK4, UNC13A, UNC13B, UNC45A, UNC5C, UNC5D, UNC79, UNC80, UNK, UNKL, UPF1, UQCRC2, URB1, URGCP, USH1G, USP10, USP11, USP13, USP19, USP2, USP20, USP28, USP31, USP32, USP36, USP39, USP4, USP49, USP54, USP6, VAC14, VAMP2, VAPB, VASH1, VASH2, VAV2, VCAN, VCL, VCP, VCPIP1, VIM, VIPAS39, VLDLR, VPS11, VPS13B, VPS13D, VPS33A, VPS35L, VPS39, VPS53, VPS8, VRK3, VSIG10, VTI1A, VWA5B2, VWCE, WASF1, WASF2, WASL, WDFY3, WDR19, WDR26, WDR37, WDR4, WDR59, WDR62, WDR7, WDR77, WHRN, WIPF1, WIPF2, WIPF3, WIZ, WNK1, WNK2, WNT6, WNT9A, WWC3, WWP2, XPNPEP1, XPNPEP2, XPO1, XPO5, XPO6, XPO7, XYLT1, YEATS2, YJU2, YLPM1, YY1AP1, ZBTB10, ZBTB4, ZBTB40, ZBTB7A, ZBTB7C, ZC3H12C, ZC3H3, ZC3H4, ZC3H7B, ZCCHC14, ZCCHC2, ZDHHC18, ZDHHC23, ZDHHC7, ZDHHC8, ZDHHC9, ZFAND2B, ZFHX2, ZFHX3, ZFHX4, ZFP64, ZFPM1, ZFR, ZFYVE1, ZFYVE26, ZFYVE9, ZHX2, ZHX3, ZMAT2, ZMIZ1, ZMIZ2, ZMYM2, ZMYM3, ZMYM6, ZNF106, ZNF12, ZNF134, ZNF142, ZNF146, ZNF169, ZNF174, ZNF236, ZNF266, ZNF276, ZNF282, ZNF316, ZNF318, ZNF324, ZNF331, ZNF335, ZNF341, ZNF345, ZNF346, ZNF384, ZNF385A, ZNF398, ZNF404, ZNF423, ZNF462, ZNF467, ZNF471, ZNF483, ZNF497, ZNF502, ZNF516, ZNF536, ZNF556, ZNF557, ZNF558, ZNF565, ZNF585A, ZNF592, ZNF609, ZNF618, ZNF629, ZNF704, ZNF740, ZNF783, ZNF827, ZNF850, ZNF862, ZNFX1, ZNHIT1, ZNRF3, ZSCAN22, ZSWIM5, ZSWIM6, ZSWIM8, ZXDA, ZYX, ZZEF1

Column: mmc5.xlsx-Sheet1-Table_S4_Gene-level_overlap_between_reproducible_RBM42_RIP-seq_targets_and_differentially_spliced_genes; mmc5.xlsx-Sheet1-Unnamed_1
Genes (113): ACTN4, ADCYAP1R1, ADD1, ADGRL2, AFAP1, AKAP13, ALDH3B1, ANK2, ANO6, APBA2, APBB2, APP, ARMC8, ATP11A, ATP6V0A1, ATRNL1, BICD2, BRF1, CACNA2D1, CACNA2D2, CAMTA2, CARM1, CASK, CHD4, CHRM3, CHRNB1, CLASP1, CTNND1, DCAF6, DHX30, DNMT3A, DOCK7, EDEM3, ELN, EP400, EPB41L1, FAM193B, FMNL2, GIT2, GSTM4, IGSF1, KCNAB2, KIF1B, KMT2C, L3MBTL1, LPIN1, LRP8, MADD, MAP4K4, MEF2D, MFSD6, MICAL3, MPRIP, MSTO1, MVP, MYCBP2, MYO18A, NAV1, NAV2, NCKAP1, NCOR2, NEO1, NF1, NPIPA1, NRCAM, NRXN2, NUMA1, OBSL1, PARP6, PEAK1, PGAP2, PHF21A, PHLDB1, PLEC, PLXNB2, PPFIA3, PPFIBP1, PRRC2C, PTK2, PTK2B, PTP4A2, PVR, QRICH1, RAPGEF2, RUBCN, SCN5A, SEC16A, SEMA3F, SH2B1, SH3GLB1, SH3PXD2A, SH3PXD2B, SLAIN2, SLC38A10, SMPD4, SOCS7, SORBS2, SOS1, SPOP, SRRM3, SYNE3, TASOR2, TCF7, TENM4, TLE2, TNRC18, TRAPPC9, TSC2, TSPOAP1, WIZ, WNK1, XPO1, ZNF266

Column: mmc7.xlsx-Table_S6-Table_S6_Conserved_AS-regulated_genes_in_mouse_brain_and_SH-SY5Y_cells; mmc7.xlsx-Table_S6-Unnamed_1
Genes (87): ABHD1, ABI2, ACBD5, ACTN4, ADD1, ADD3, ADGRL2, AFAP1, AGRN, ANKRD10, ANKS3, APC, APP, ARMC8, ATP11A, ATP6V0A1, CACNB4, CASK, CCDC136, CCDC88A, CLASP1, CLASP2, CLCN2, CSTF2, CTNND1, DCTN1, DHX30, DNM1L, DOCK7, DVL1, DYNC1I2, EEF1D, ELAVL2, ERBIN, ERGIC3, GIT2, GOPC, GPC2, KANSL2, KIF21A, KMT2C, KTN1, LIMCH1, LRCH3, LYSMD4, MACROH2A1, MADD, MAP2, MAP4K4, MARCHF8, MED24, MGRN1, MYCBP2, NCKAP1, NIN, NRCAM, NRXN2, NUMA1, OBSL1, PDCD6, PICALM, PPOX, PRKCSH, PTK2, QRICH1, RIMS1, SGCE, SH2B1, SH3GLB1, SH3GLB2, SH3PXD2A, SLC25A14, SLC39A11, SORBS2, SRSF7, SSBP3, SUPT20H, SYNJ1, TASOR2, TATDN3, TCF7L2, TENM4, TMUB2, TPD52L2, USP53, WIZ, WNK1

Column: mmc8.xlsx-A-Unnamed_2
Genes (112): ACTB, ALB, ALYREF, ATP5F1A, ATP5PO, BCAS2, CDC5L, CHTOP, CPSF7, CSNK2A1, CSNK2B, DDB1, DDX23, DDX5, DLST, DNAJA2, DNAJB11, EEF1A1, EEF1B2, EEF1D, EEF1G, EFTUD2, EIF2B4, ELAVL1, ERH, FBXL13, GAPDH, H1-10, H1-4, H2AC20, H2BC21, H4C1, HADHA, HADHB, HDAC1, HNRNPA0, HNRNPA1, HNRNPA2B1, HNRNPA3, HNRNPC, HNRNPK, HNRNPL, HNRNPU, HRNR, HSPA5, HSPA8, HSPA9, HSPD1, ILF2, ISOC1, KHDRBS1, LMNA, LRRC59, MATR3, MCM3, MCM5, MDH2, MEN1, NONO, NPM1, NUDT21, PHB1, PHB2, PLRG1, PPIB, PRKDC, PRPF19, PRPF3, PRPF31, PRPF4, PRPF6, PRPF8, PSPC1, PTBP1, RALY, RBM42, RBMX, RFC2, RFC3, RFC4, RPL12, RPS25, RPS4X, RPS7, RTCB, RTRAF, RUVBL1, SART1, SBSN, SEPTIN11, SEPTIN2, SEPTIN7, SEPTIN9, SF3B1, SF3B2, SF3B3, SF3B4, SFPQ, SMARCE1, SNRNP200, SNRNP40, SNRPB, SNRPB2, SNRPC, SNRPE, SRRM1, TARS3, TCOF1, THRAP3, TUBB2A, USP39, YBX3

Column: mmc8.xlsx-B-Unnamed_2
Genes (43): ALB, CHTOP, CSTA, DLST, DNAJA2, DNAJB11, EEF1A1, EEF1B2, EEF1G, ENO1, FBXL13, GAPDH, H2BC21, HNRNPA0, HNRNPA1L3, HNRNPA2B1, HNRNPA3, HNRNPAB, HRNR, HSPA9, ISOC1, LMNA, MCM5, MDH2, NONO, NPM1, NUCLEOLIN, NUDT21, POTEF, PRKDC, PSPC1, RAN, RFC2, RFC3, RFC4, RPS10, RPS18, RPS3, RTRAF, SEPTIN8, SET, SFPQ, SNRPB2

Column: mmc8.xlsx-C-Unnamed_2
Genes (81): ACTB, ALYREF, ATP5F1A, ATP5PO, BCAS2, CDC5L, CPSF7, CSNK2A1, CSNK2B, DDB1, DDX23, DDX5, EEF1D, EFTUD2, EIF2B4, ELAVL1, ERH, H1-10, H1-4, H2AC20, H4C1, HADHA, HADHB, HDAC1, HNRNPA1, HNRNPC, HNRNPK, HNRNPL, HNRNPU, HSPA5, HSPA8, HSPD1, ILF2, KHDRBS1, LRRC59, MATR3, MCM3, MEN1, PHB1, PHB2, PLRG1, PPIB, PRPF19, PRPF3, PRPF31, PRPF4, PRPF6, PRPF8, PTBP1, RALY, RBM42, RBMX, RPL12, RPS25, RPS4X, RPS7, RTCB, RUVBL1, SART1, SBSN, SEPTIN11, SEPTIN2, SEPTIN7, SEPTIN9, SF3B1, SF3B2, SF3B3, SF3B4, SMARCE1, SNRNP200, SNRNP40, SNRPB, SNRPC, SNRPE, SRRM1, TARS3, TCOF1, THRAP3, TUBB2A, USP39, YBX3
